Paper: PMC7286073
Gene lists read by software from the paper's tables and supplementary files (Rummagene). Names were converted to human gene symbols, whatever the organism studied; row order is not kept.

Column: mmc3.docx-0-Name
Caption: PTEN gene is severely suppressed compared to those W50 patients with PIK3CA missense mutations (**Supplementary Table 3**)  Supplementary Table 3Gene expression differences between B/AA50 patients with HUWE1 missense mutations and W50 patients with missense PIK3CA Mutations
Genes (743): SH3GL1, PRDX3, VAC14, CKS1B, CTR9, IPO8, UBE2S, GRM7, RALGAPB, DAPK3, CD80, TAF9B, SIRT2, WIZ, DISP2, RBL2, SLC25A24, RALGPS2, CPNE3, FRZB, ASAH2, CCND1, CDC34, VWA2, PSMA7, CSNK1A1, MAP9, MIOS, CTNND1, WWP1, GTPBP4, RASSF1, CAMK2A, CYSLTR2, TMEM127, TLK1, CPEB2, AR, PMF1, CEBPB, REEP3, SALL2, TIRAP, SEMA3D, ZNF396, ZNF516, RNF126, STRADB, MPP7, CNOT4, RHOT1, AEN, ERBB4, XBP1, MIB2, ADD1, CYTH1, CHMP1A, THRB, CEP63, AKAP11, TBXA2R, TRIL, USP8, CCNF, RUNX1, PES1, P2RY12, CHD5, SLC39A10, MSH3, APC, TRIM68, FGD4, BLOC1S2, MIER1, CREBL2, PGF, PLK1, PDE5A, ZC3HAV1, PPP2CA, TSPO, PSRC1, PTGIR, RAD54B, CUL3, CASP7, GNB1L, PKN1, TPP1, BIRC6, KIF2C, UBE3A, PKHD1, NDFIP1, STK32C, NPNT, NEK4, DRAP1, ITPR1, ARHGEF38, HSF1, LANCL1, CENPM, DVL2, LGMN, RALGAPA1, DLG5, RNASEL, CSNK1G3, NEDD4, FGF20, CCNT1, CLTA, TCTN2, AFAP1L2, TTC19, HTR1B, AREG, PIKFYVE, GNG12, LASP1, MCC, CDC27, ZFYVE26, REEP4, ABHD2, APPL2, ZNF703, RALGAPA2, TNFRSF19, OR2C1, WLS, HTRA2, HJV, ERCC4, CCNH, RAB3GAP1, CCNG2, KIF18B, RTKN, NUDT4, CENPN, PDGFD, GPD1L, STRN3, RANBP2, RNF6, CYBA, CYSLTR1, SMARCAD1, PIK3CG, MBD3, DYNLT3, ARHGAP18, MAP2K2, SPRED2, WWC2, RELB, VAV3, YWHAB, TP53BP1, RELT, PPP1R12B, KDM5B, GNRH1, SEPTIN5, ANKRD30A, GUCY1A2, CD46, TBK1, CAB39L, WDFY1, CDC42EP1, CD14, MKLN1, CALCOCO1, INTU, ADAM8, BBS2, CRIM1, TAS2R4, FLNB, PSEN1, HGF, TMEM9B, NCOA4, GAPVD1, RFC2, ARHGAP22, MAP4K2, DGKZ, KITLG, APH1B, TRIP6, ARL15, FNIP1, LRRK2, HGS, PTPRB, TSC1, LTBR, SEMA5A, CDK10, CSRNP2, ARID4A, PHB2, TRAF6, ARFRP1, PSMB2, UFM1, RASEF, FGD6, RGMB, ERBB3, ESPL1, MAP4K3, SLIT2, NSMCE2, CHN2, SOS2, STK32B, SNW1, SALL3, ARFIP2, DUSP6, CDKN2AIP, CHAC1, KCTD13, CDC42, PRMT1, PARD3B, GNB2, UBE2C, MYO9B, FRS2, ADRA2B, MINK1, IFNAR1, TRIM32, GPSM1, BAK1, DNAJC10, BMP4, LLGL2, PLA2R1, HIF1AN, IGSF9B, CLASP2, MSH5, RHBDF2, DEF8, CCPG1, EXOC1, ARHGEF19, DNAJB9, KIF13B, SH2B1, KIDINS220, TRIM6, ZBTB17, PAK6, CDC123, RASSF8, GIT1, SRC, CDS1, ARL9, ITGA3, CD83, RBM14, RANBP1, NEK1, FOXA1, PDXP, GREM2, HFE, TLR3, CFL1, MBD5, NCKAP1, TGFB3, TOPORS, HNRNPM, YIF1A, FER, GLI3, IPO7, CCNG1, TCF7L1, DUSP4, DBF4B, LRRC4C, PDCD4, PCBP4, SNRK, PSMD5, GIT2, TFCP2, PJA2, SELENOP, DYNC1I2, CDC50A, TSPAN13, NR2F1, LPAR1, BID, ADGRV1, MAP3K11, SNX6, CAB39, ARL5C, USP47, PTBP1, PPM1F, XRCC6, RAPGEF6, SKP1, GNAQ, NCAPH, NUMBL, MTSS1, STAM2, STXBP4, DAAM1, SH2B2, PPP6C, RIN3, STOX1, MTF1, ZNF287, GRK6, TCIM, ZNF207, MACC1, WDR62, DLL3, TPRA1, PSMC3, CCDC112, CDK14, AURKB, RCC2, GUCY1A1, RBX1, HAUS3, IRS1, FBXW11, RGS5, SUDS3, ARHGAP29, HAUS8, ABRAXAS1, BANP, ABCC8, CAPN10, RAB27B, H2AX, PQBP1, RAC3, ADCY9, MAP3K20, NCLN, RNF41, CXXC1, KIF3B, ADCY6, APPL1, TSPAN5, PBX1, ATF4, CPE, ARHGAP26, RNF4, TTC28, MAST4, SSTR1, PGRMC2, ZNF518A, NOS1AP, ATF2, GRK2, CDK3, POLR2F, MS4A2, ALCAM, WWC1, ZNF85, ARHGEF37, PER2, HBP1, FAM13B, JAK1, WDR81, UFSP2, TJP1, GAS7, MAP2K4, NSL1, PDPK1, NF1, SYDE2, GIPC1, SNAPC4, PLCB3, RAP2C, FZR1, SIRT1, NFYC, TAOK1, TEAD1, TBX19, GLIPR2, PBX3, ATP1B1, HDAC6, ARFGEF1, SEMA3B, TP63, MUS81, PRKG1, DNAAF4, TSPAN33, ARHGAP5, SMO, RNF14, HIPK3, BTRC, TAPT1, DUSP19, HAX1, ASB8, POU5F1, RET, RASA1, TIMM50, MAML3, CACNG4, DCDC2, TAF11, MBTPS2, UBE2B, NEK9, ZDHHC17, PICK1, SMAD5, FBXW5, TAF6, MYO6, IGF1, SLC11A2, PIM3, GAS2L1, SEZ6L, LEPR, CSNK1A1L, ARL16, CNOT8, RB1, ZGPAT, GSPT1, PPM1G, NBR1, SIRT7, LRRC1, NUP35, ARHGEF12, GJA1, EDEM3, MID2, QRFP, SON, DDX54, MAGI3, XPR1, CDKL2, RAD17, RAB19, CDCA8, KIF22, DVL1, EMP2, CDC42SE2, RNF220, POLR2E, MR1, WIPF2, PPP2R3B, IDE, MARF1, RGMA, RBM22, HTR1F, SEMA3E, RC3H1, ENTPD5, FKTN, SPNS1, TNFRSF1A, AHR, GRK4, DGKB, KIAA0586, CETN3, GRIK3, PLEKHG6, MAD2L2, SART1, RABL3, USP15, TAS2R13, TAF9, GPR20, ESR1, TNIK, ZFYVE16, E2F4, GMFB, TAX1BP1, FFAR3, HTR2B, MXI1, OTUD7B, NPHP4, KIFC1, UBR2, STAT3, KLHDC3, PYCR1, AXIN1, FGD1, OR2M4, RAD50, IL20RA, CNOT6L, SNX27, HDGF, LPAR4, YBX1, SMARCA4, SENP1, ARHGAP32, MND1, IQGAP2, GPR39, NR3C1, UBR1, LNPEP, GIGYF1, PCM1, SETDB2, CDON, IGF2, CCNT2, ARHGDIA, CDC20, ARF3, PTGER3, UBN2, CDK7, ERAS, MYBBP1A, DIXDC1, TOB1, IFT56, BBS4, ABCB1, EBP, MTCH1, EIF4G2, RPS6KB2, CDKN2D, PDCD6IP, ARHGEF1, JAG2, CSK, CXXC5, CDC73, MAP2K7, TOM1L2, HOMER3, RAB30, NFE2L2, NRIP1, S1PR3, CACNA1D, PBRM1, PATJ, TSSK1B, PIP4K2C, AXIN2, CCNDBP1, EDA2R, PRMT2, PGR, ARHGEF2, MED30, EPHB3, KL, NRK, GRM3, SMAD1, RFTN2, SGPL1, RANGAP1, KLF16, CD2AP, TNKS2, DDX11, MAP3K1, NEK7, TMBIM6, CSNK1G2, RSPO4, PLA2G6, KCNE2, MEAF6, SEMA3C, PPP3CB, DENND1B, RICTOR, AKAP10, NEURL2, CASQ2, PAFAH1B1, HTT, NCOR1, KIF3A, TPT1, IL13RA1, PLA2G1B, PIK3C2A, ARL1, NUP85, TELO2, TRIM34, ARFGAP1, TCF4, SGSM3, BMPR2, RBM38, TPCN1, TFAP4, CDC23, IL2RA, DICER1, RTN4RL2, KIF16B, ERBIN, CEP120, PREX2, OR2L13, INPP4B, SPTAN1, GRPR, CARM1, BRD8, FOXP1, YARS1, FES, TAS2R3, MECOM, P2RY1, PDS5B, PPARD, CDC50B, SKAP2, CTDP1, GNAZ, BNIP3L, SESN1, PRLR, ARHGAP20, NOSTRIN, NDFIP2, CAMLG, TRIM13, MIF, SH3BGRL, ZFX, TAB1, E2F1, AMFR, TERB1, MAP3K10, TSPAN31, PTPRT, SOCS4, ACVR1B, RPS6KA5, PRICKLE2, BOP1, G3BP2, SLK, LIFR, BECN1, LILRA1, AP2B1, LONP1, XIAP, TSPYL5, PDAP1, CPEB4, NEK11, STK11, FRS3, MYBL2, SYNJ2BP, BCL10, IL6ST, LGR4, DNMBP, ZNF268, SHOC2, PPM1A, PRKAA2, RTN4R, PSD3, PKMYT1, OSM, ZNF304, NCOA1, PTEN, PTPN13, NFKBIL1, RAP1GDS1, STARD13, TRIP10, PRDX4, SP1, PHIP, BANF1, RAB5B, NOTCH1, GNRHR, GP6, ZNF43, TAF6L, NUP98, CENPT, FAT4, UNC5C
